Paper: PMC4644301
Gene lists read by software from the paper's tables and supplementary files (Rummagene). Names were converted to human gene symbols, whatever the organism studied; row order is not kept.

Column: 13148_2015_Article_154.nxml--Unnamed_2
Caption: participants receiving folic acid and vitamin B12 versus placebo (BH-adjusted p value <0.05) (Table **3**)  Differentially methylated regions with DNA methylation changes that differ between participants receiving folic acid and vitamin B12 or placeboDIRAS3–NODALARMC8PRDM16GNA12
Genes (14): REV3L, MRPL12, OSBPL3, GRXCR1, ARMC8, TOLLIP, ADK, ZBTB9, IFT140, TEX261, SLC2A10, ACRV1, DIRAS3, NODAL

Column: 13148_2015_Article_154.nxml--Gene
Genes (5): ARMC8, NODAL, GNA12, DIRAS3, PRDM16
